Gene lists read by software from the paper's tables and supplementary files (Rummagene). Names were converted to human gene symbols, whatever the organism studied; row order is not kept.

Genes (22): PRKDC, SMN1, MAOA, CHIT1, PTGS1, CYP2C9, HMGCR, ACHE, EDNRA, CHRM2, TSHR, MCL1, MAOB, SIRT3, MC5R, CA2, DRD1, ATM, PKM, OPRM1, HIF1A, ALB
Column: v1.xml-Table_2-Gene

Genes (14): CA2, HIF1A, ATM, MAOA, MAOB, MCL1, CHIT1, ACHE, ALB, PRKDC, HMGCR, EDNRA, PTGS1, SIRT3
Column: v1.xml-Table_3-Gene

Genes (5): HIF1A, ATM, EDNRA, MAOA, CA2
Column: v1.xml-Table_4-Gene; v1.xml-Table_6-Gene

Genes (5): CA2, EDNRA, HIF1A, PTGS1, MAOA
Column: v1.xml-Table_5-Receptor

Paper: PMC13604017
